Paper: PMC12249285
Source: Rummagene, which extracts columns of genes from supplementary tables. Genes are given as human symbols even where the study used another organism, and not in the table's order.

Column: animals-15-01904.nxml-Table_1-Gene
Genes (6): ADRA1B CYP7A1 DDAH1 IL6 PYGB WNT16
